Gene lists read by software from the paper's tables and supplementary files (Rummagene). Names were converted to human gene symbols, whatever the organism studied; row order is not kept.

Genes (6): IL13RA1, GRIN2B, GRIN2C, CD1D, CD1A, NCOA6
Column: v1.xml-Table_1-Construct

Paper: PMC2967780
